Paper: PMC9849196
Source: Rummagene, which extracts columns of genes from supplementary tables. Genes are given as human symbols even where the study used another organism, and not in the table's order.

Column: 41237_2022_Article_183.nxml--Gene_related
Caption: The Elastic-Net procedure selected thirteen CpG sites (see Table **3**)  Epigenetic sites selected by the Elastic-Net procedure and observed mean methylation under clean air and ozone exposures–NARFLMLF2ZNF513PDPRZNF318ABCF3C7orf50C1orf198
Genes (8): ABCF3, C1orf198, CHLSN, CIAO3, MLF2, PDPR, ZNF318, ZNF513
